Paper: PMC13755602 (part 3 of 3)
Gene lists read by software from the paper's tables and supplementary files (Rummagene). Names were converted to human gene symbols, whatever the organism studied; row order is not kept.

Column: mmc6.xlsx-DEGs_EC_niche_OM-Table_S5_Analysis_of_DEGs_and_GO_terms_among_subtypes_and_serotypes_for_each_niche
Genes (248): UNC93B1 NT5E RIGI RNF213 AEN PTK2B TRIM5 MS4A6A NEB MAFB RASD1 SHFL ITGA9 SAMD9 CFB CYP26B1 DDIT4 FABP4 DTX3L CCL2 SUSD5 SMAD9 USP18 GPR137B ITGA10 SRPX2 PARP14 TRANK1 GADD45G ACTN3 CHRNA1 IRF9 UBA7 CIMAP1B PTN FOLR2 MT-ND5 COL3A1 ZFP36 FLI1 SMIM3 OCIAD2 PRKCD MYH7 CERCAM DOCK8 GRK3 TNNT3 TENT5A PLSCR1 IFITM1 RASSF4 IP6K3 DUSP1 SFRP2 LGALS9 APCDD1 GJD3 SRPX PCSK1N TLE1 LUM VSIG4 SYNPO ZC3HAV1 TNNC2 UBE2L6 GADD45B GRAMD2B CDO1 LRRN1 THBS2 FOXC2 CIMIP2B OAS3 LTBP1 SERPINE1 SLCO4A1 TRIM22 IFI27 CRISPLD2 THEMIS2 CTHRC1 SIGLEC1 EPSTI1 IDI2 SH3PXD2B PLXDC1 MRC2 MT1E GPX8 FAAH CEBPB XIRP2 LAPTM5 ACTR2 DLK1 PDPN TNNI2 DEPP1 STRIT1 CARNS1 TSC22D3 SP110 CD74 XAF1 PARP10 DHX58 IFIT1 IER5 KLF2 CYBB C1QB LPAR1 ACTC1 HEXIM1 PAPLN NDNF CKM PRG4 TTYH3 H1-5 APOL6 EIF2AK2 DOCK5 PLCE1 MMP19 MT-CYB IFI35 CD4 SAT1 APOE SERPINA3 TRIM25 PPM1K IRF7 CMPK2 CTSH PYCARD ELL2 NNMT LY6E RHOB HELZ2 ADAMTS2 GBP3 IFITM3 RSAD2 CILP TRIM14 ECM1 DUSP23 ITPKC ISG15 PGAM1 PLCB2 ZNFX1 SAMHD1 MMRN1 KLHL41 CXCL16 CASTOR2 MT-ND3 OAS2 IGFN1 SLC7A8 BST2 TCF20 ISG20 MX2 OAS1 NUDT14 CD163 MDK PSMB9 ACTA1 LGALS3BP CASTOR1 MAP2 PHLDA2 SOCS3 CCDC194 CYP1B1 MYH3 DDX60 OLFML3 MX1 CD14 TMEM51 CCND3 C1QA TRIM21 TAPBPL DDX60L CMYA5 MYOM1 F3 CXCR4 COL1A1 COL5A2 PARP12 COLEC12 GIMAP5 IFI44L MXRA5 GBP1 EPHA4 SPI1 EDN1 MYD88 MYBPC2 APOL1 NRAP CES2 ATP10A IFIH1 CD68 SP100 CCDC80 CALML6 MPEG1 ADAR FST GIMAP4 HERC6 TYROBP CEBPD MYBPC1 TSKU C1QC PNMT TYMP TTN MYBPH C1R GPNMB COL8A1 PARP9 RUNX1 IFI6 TNFSF10 MMP2 ARRDC2 CRYM FBLIM1 STAT1 SLC15A3 GGT7

Column: mmc6.xlsx-DEGs_FAP_niche_OM-Table_S5_Analysis_of_DEGs_and_GO_terms_among_subtypes_and_serotypes_for_each_niche
Genes (45): HTRA3 GSN MYL12A H1-0 CCN5 IGFN1 FABP3 PLEC MYL2 ACTN2 XIRP2 KLHL41 NEB MT-ND4L MT-CO3 MT-ND1 MT-ND4 ASPH HSPB8 ACAT1 COL3A1 IDH2 ITM2B NEXN MT-ATP6 CSRP3 HSPB7 TIMP3 ACTA1 PRDX6 MT-CYB MYH7 COX7A1 CFL2 MB TTN CA3 STRIT1 MYBPC1 EFEMP1 COL4A2 MAP7D1 S100A1 HIF1AN NMRK2

Column: mmc6.xlsx-DEGs_Stressed_MN_niche_DM-Table_S5_Analysis_of_DEGs_and_GO_terms_among_subtypes_and_serotypes_for_each_niche
Genes (93): IDH2 JUNB KRT80 DHCR24 MIOS NYAP2 SEC14L5 EPB41L4B IRX3 IRAK1 AKAP19 CCDC50 UTY FAM240C SPOCK2 LRRC7 EIF1AY ITGB6 PSME4 RSL1D1 PTMS GLRX SMAD9 CHAC1 CLDND2 SPAG7 TRIB3 LBP MEST IFIT3 IGFN1 SCT USP16 ITM2A RCOR3 REV1 ATRX TSNAX ATXN2 KLF6 GLT1D1 SLPI GSDMC IFNAR1 GDA ASPH ACSL1 GCNT2 EIF4H KPNA3 TM9SF2 SLC38A1 KDM5D ITGA7 MYLK3 ACTA2 PDE11A SRPK2 RYR3 MT-ND3 EXTL1 JAK2 FOSB UBA2 RASD1 NAMPT CSDE1 KCNAB2 IBTK KLHDC3 FKBP5 F8A1 ANXA2 THRSP MYH1 PRUNE2 FH TAL2 ATP5PO EGR1 NEXN DDX3Y PGBD5 ZSCAN18 TMEM126A FRZB C14orf180 FHOD3 IAH1 TMEM109 FOS PHF3 NUCLEOLIN

Column: mmc6.xlsx-DEGs_Type1_MN_niche_DM-Table_S5_Analysis_of_DEGs_and_GO_terms_among_subtypes_and_serotypes_for_each_niche
Genes (334): TAL2 IDH2 TRIL KLF6 ATP6V0B SSPN TNFSF10 DNAJC5B COL1A1 KRTCAP2 CD38 TRIM5 JMJD1C HBB OAS2 ITGA7 SCO2 OAS3 LY6E F8A1 EXTL1 GTF2IRD1 TAPBP URGCP PLD3 SMAD9 EPSTI1 MROH7 IFI27 UBA2 KLF10 PARP9 CXCL10 CALML6 ISG20 CCDC194 OAS1 CD1D IFIT3 GOLGA3 PYROXD2 FKBP5 BTN3A1 BTN3A3 CERCAM CIMAP1B MOV10 XAF1 CHRDL2 TMEM40 IFIT2 IFITM3 DHX58 COL14A1 PRMT2 SLC67A2 THRSP APOL6 MX1 MMP19 MLKL KCNB1 SAMD9 ARL2BP EIF3L SERPINI1 PARP14 RIGI MRRF DDX60 CHGB RASGRP3 VDR IPO5 HSPB7 IRAK1 USP18 ADAR POSTN MT-ND6 LUM CIROZ CABP1 TMEM176B CMPK2 GBP3 TLR3 ARHGDIG KLF5 PDK4 SEPTIN2 TYROBP LPAR6 PFKFB3 RSL1D1 AHCY ISG15 HERC6 EPHB3 LGALS3BP HOXC8 MYD88 DDTL TM9SF2 FXR2 ATXN2 NUCLEOLIN MT-ND3 RTP4 ACSL1 PIK3R1 FCN3 MYH1 COL8A1 AMPD3 CCL2 CITED4 ZBP1 IRF9 ITM2A SYN2 SECTM1 COL3A1 IFI35 VPS72 SCN2B PCK2 NFATC2IP IGFBP3 MDK AGRN ECRG4 CD14 SP110 HBA2 GCNT2 SP100 HIBADH CSDE1 OLIG1 G0S2 DTX3L KCNT1 TSEN15 ATP9B ITPRID2 HES4 TRIM14 EIF4H GPX8 ADCY7 USP16 TAP2 UBA7 ITGB6 H1-0 IMPACT PSMB9 NCOA3 HTT C2 WFIKKN2 PLEKHA4 PSMB8 RSAD2 SFRP4 HPGDS FOXO6 DENND2B PCBP1 EIF1AY DOK2 JAK2 ATRX TIMMDC1 TMEM176A MXRA5 ARAP1 SPAG7 CCR1 APOBEC3G LGALS9 KLHDC2 PTMS CALHM6 DDX60L LAG3 CAPZA1 MYL5 ACOT11 CD74 FH BST2 FGD2 RASD1 GIMAP2 SPCS3 TNFSF13B FMOD TDRD7 VPS13C GADD45G CXCL11 PTN OASL KALRN ITGA6 TRIM22 PIK3AP1 TMEM229B PSME4 SLC15A3 NT5E SEC31B PHF3 USF3 MNDA DUSP8 TRIM25 IRF7 FPR3 RGS14 GIMAP4 MX2 KPNA5 BATF2 IFITM1 GBP1 GBP5 MS4A4A PARP12 ZC3HAV1 RNF213 GLRX FAM167B RAB1A DDO UBE2L6 BTN3A2 IDO1 THEMIS2 JARID2 FRMD4B KAT6A APOBEC3F ZNF652 TRIM69 TMEM14C CFB CCDC80 SMIM32 FBXO34 R3HDM2 GBP4 DUSP5 CACNG8 KDM7A TRANK1 SLC4A4 IFIT1 ATOX1 APOL1 SOD1 TMEM131L NCF2 C1QC TRIM21 CAPN6 SLFN12L ARHGEF16 OSTC BDH1 GDA PPM1K CDKN1C ITCH PRUNE2 PARP10 PCDHB11 HERC5 SIGLEC1 IGFN1 PLSCR1 MEST ATP5MC1 RNF227 KLF9 PADI2 IBTK TMEM54 PAQR9 TLE1 ATOH8 ATP6V1H ASPH BCAS2 KCNJ14 FHL3 MAPK4 IAH1 STEAP4 USP2 SEC14L5 LAP3 HELZ2 ADAMTSL1 EIF2AK2 KPNA3 HRC KLHDC3 TAP1 AMFR HEXD GRIA1 FGF6 TRIM7 HDHD5 TEDC1 MARCKS IFI6 INO80E SLC22A3 RCN3 HSPG2 TYMP IFNAR1 SRPK2 C1QA MYH7 CCL8 REV1 NMRK1 CCDC50 MUC3A

Column: mmc6.xlsx-DEGs_Type2_MN_niche_DM-Table_S5_Analysis_of_DEGs_and_GO_terms_among_subtypes_and_serotypes_for_each_niche
Genes (378): PARP12 PPM1D TMEM176B IFI6 DDO SLC33A2 OAS1 TCEAL3 COL7A1 C14orf180 LRP2BP PRKCA IGFN1 LGALS9 TRIM25 CITED4 FAM50B DDIT3 TRIM14 MOV10 THRSP TCIRG1 IFIT1 SP100 TAP2 RGS11 TMX2 DTX3L SHKBP1 YJU2 CREB3L1 ZC3HAV1 NUP50 ECRG4 GBP4 PRAG1 TRIM22 ALDH1B1 MICALL2 AGRN RNF213 NAP1L5 SDF4 ARAP1 DCAF13 ARPP21 TYMP GIMAP4 EIF4H LOXL1 PITPNM1 NT5DC3 PKIG GALNS GSPT2 POLR1H RANGRF TPD52 COL8A1 RCAN1 ATPSCKMT DHX37 ITGB6 TMEM54 EPSTI1 CCDC194 PRPH2 PDK4 OCIAD2 GRAMD2B RP2 PARP14 C1QA CADM4 COL3A1 C16orf86 CYTH1 PLEKHA4 WARS1 RBCK1 MPV17L2 SH3RF3 SESN2 EID2B CSDE1 RNF122 RIPOR2 ARHGEF2 MDK TRIB3 TLE1 GCNT2 ABTB2 APOL1 GRAMD1B HMGB2 IRX3 SMTNL1 DCXR MEST COL4A5 SEC61A2 GSDMD COLQ TEDC1 LY6E DDX60L ADAR PNRC2 TUBB2B MLKL SHFL GTPBP1 G0S2 ZNF428 TRIM11 HELZ2 DAGLA TMEM176A NCDN SEC31B CREB3L2 MYH1 PSMB9 TCN2 CCL2 TMEM179B PTCD1 IDH2 ZNF516 C1orf35 EHD1 TAP1 PPFIA4 UBA7 SDF2L1 CIART JPT1 USP18 ABCB8 ZNF772 IFITM1 MARCKS CC2D2A GGT7 BAZ1A NT5E IFI35 LIPE BTN3A3 IFI27 GPT2 COL1A1 SAT1 CIMAP1B CALML6 PLSCR1 CD163 SPAG7 TENT5C RSAD2 DENND10 RTP4 XAF1 G6PD APOL6 EMC10 GRIPAP1 MYOZ2 MROH7 EIF1AY ZNF691 CCDC3 SFXN5 UNC93B1 ACOT11 BDH1 FOXO6 DHX58 ERLIN1 SLC15A3 ANTKMT ACSL1 DDTL HBA2 CHCHD1 ZNF880 GBP2 ALDH1A1 TRIM56 PRSS56 DUSP8 FANCC MYADML2 TDRD7 RHBDF2 TNFSF10 IFITM3 CD14 IRF7 TRANK1 TAL2 SECTM1 KLHDC2 PYROXD2 HERC5 DLL4 XKR8 GDA GNAI1 SH2B3 KLF10 UQCC6 IBTK LGALS3BP SYN2 MUSTN1 RNF8 EHD4 WIPF1 ADAMTSL5 EXTL1 GPR137 PC STK11IP SIRT4 TRIM21 LENG1 ANKRD2 TNFRSF12A JPH2 COL5A2 ACBD4 SLCO5A1 THEMIS2 RIGI CFB SCN2B DPCD RGS14 KLHL34 HMOX1 SIX5 PSMB8 NUCLEOLIN TMEM62 DNAJA4 NR1H3 MT-ND6 METAP1D CCDC80 IRF9 PLAU TYSND1 EIF2AK2 TAPBP TRIM69 HBB COX8A ITGA7 B2M GCDH PARP9 TNFRSF10B GPX8 CERCAM MVB12A CHMP5 SIGLEC1 OASL LPCAT1 SPI1 PIK3R1 RASGRP3 BST2 CASP4 UBE2L6 PPP4R2 TRIM5 NIT1 G3BP2 C1R MAP2K3 CX3CL1 PKP2 NECTIN2 C1QC FGF6 CMPK2 ISG20 HERC6 HES4 CHGB BTN3A1 CHIC1 TTC39B BAK1 PPM1K FH GCA LCAT NLRC5 ISG15 RNF31 CKAP4 SLC4A4 ASPH PALB2 ZNFX1 BGN ZNF766 ECM2 CORO6 DNAJC12 NMNAT1 IRF1 PSME2 IDO1 APOL2 RGS9BP C1QB NIN RCCD1 SPEGNB VEGFC APOBEC3G BTN3A2 EML2 MYD88 NRG2 NAA40 DRC4 ZFP90 DLK1 PARP10 GBP1 CCDC136 MYBPH PHF11 ZBED3 CHSY1 PHYHD1 RNF187 RCN3 TCIM ZSCAN25 MX1 SP110 OAS2 ATP5IF1 IHO1 AEN SCO2 TNC KRABD3 GALNT2 MXRA5 ADAP2 SAMHD1 LAP3 DNASE2 PADI2 NDUFA13 DDX60 MAOA COMT RGL1 SAMD9 IFIT2 OAS3 ZBP1 CRYZL1 MX2 APOBEC3F UCHL1 PLD3 ATF3 CHCHD4

Column: mmc6.xlsx-DEGs_rMN_niche_DM-Table_S5_Analysis_of_DEGs_and_GO_terms_among_subtypes_and_serotypes_for_each_niche
Genes (339): MT1X FOSB C2 PDGFRA HTT LTBP1 GAS2L1 SPAG7 CDH11 AIF1L NAMPT DOCK1 FRMD4B PCED1A CCDC50 SLC17A5 ATXN2 CSDE1 ZBP1 SLC39A13 SYDE1 AQP3 IFI16 NPNT CCDC136 GBP1 DUSP29 PAQR9 TMEM106B CMTM7 TAMALIN STAB1 CLMN CDK18 ITGA10 CHI3L1 SLC2A1 PIGT DNAJC12 SOD2 HERC5 MYH1 PDE11A SERINC2 EGR1 TUBB2B SOD1 GADD45G ANGPTL4 CTHRC1 ARHGEF10 ISYNA1 VAT1 FSIP1 IFI6 ABCA10 ART3 LETMD1 CACNA1H EXTL1 ARRDC2 RRP1 HBA2 TBC1D1 KLF5 ISG15 OSMR IFI35 POLR2H CMPK2 IFIT1 NFATC4 PRELP OAS1 EFR3B SNAI2 NCAM1 HPCAL1 PLCE1 ERRFI1 NCOA3 DENND2B LGALS3 HEYL PRDX6 GPNMB PARP9 FGF21 MYL5 ASPH IAH1 KDM7A USP18 LAPTM5 SOCS3 SAP30 RARRES2 SF3A2 DEPP1 RASSF4 SLC39A7 SMTNL1 PLXDC2 TMEM109 DUSP23 MYH10 ANK3 EDN1 BMP1 LRRN1 HOPX DENND3 MRLN ATRX XG ACSL1 GDF15 C4orf54 TM9SF2 NUDT8 FGF6 PLEKHG5 TUSC1 TSC22D3 VPS13C GLCCI1 C3 HSBP1 KLF6 KLHDC3 ATRNL1 ZFP36 TGFB2 CCND2 LAD1 CALCB RASD1 PGPEP1L AGPAT4 ASS1 PLXNB1 ACTA2 RSAD2 GLRX HSPBAP1 PCK2 FAM162B FAM240C FBXO32 CXCL11 TXNDC9 SORBS2 STEAP4 COL13A1 VSIG4 MYBPC2 ARMC9 SUSD2 HBEGF ATP1A1 CXCL10 HBB RGCC TNS2 MYH8 MUSK TBX2 LOX REV1 IDO1 IDH2 UBE2L6 TMEM40 XRCC4 MT-ND6 KLF9 MX1 KCNAB2 ZNF521 ABLIM1 FAM89A MLLT11 CLSTN2 SERPINE1 NID1 MAMDC2 LAMA2 PARP12 TIMP2 NGFR FXR2 RHOU AREG VWA7 NAB2 BID TMEM59L SNAI3 SMIM3 TMEM184A APOE JMJD1C PCSK5 INO80E DDAH1 HOXC6 SLPI OLFML2B SLC12A7 GCNT2 THRA PIEZO1 IGFN1 PDLIM4 PRPF38B CEBPD COL4A3 STX2 JUNB SERTAD3 PHF3 GLIS2 HPN TNFRSF13C SLC1A5 TAF3 ATF3 FH IRAG1 GGT5 SLC25A1 EIF4H IER3 CAMK1 NPTX2 SSPN SRPX APOD ERBB3 FABP7 TRPV3 TRIM52 PTGDS DDX60L PLXND1 TBC1D2 OTUD1 CES4A HES6 PRMT2 ADAMTS7 DKK3 OLFML2A GOLGA7B FHL3 ITGA3 POLE TNNT2 IBTK CATSPERG TUBB6 KANK1 FKBP5 MT-CYB GTF2IRD1 ATP6V0B RIGI CD163 EFEMP1 ADARB1 DCN MUSTN1 VPS72 CPM NFATC2IP PFKFB3 RHOJ STC2 GADD45B COL12A1 TIMP3 UBA2 DIPK1B NAV2 MRC1 FKBP10 HSPG2 TDRD7 INHBB TRAFD1 RTP4 MAN2B1 DAAM2 FGFR1 PRICKLE2 DDX60 SESN2 MAFF SCT B3GALT1 ABRA EVC IFIT2 VGLL3 PTPRG VASH1 HYAL4 DLL1 TRAF4 CHGB GALNT15 SMPD2 SPON1 DCLK1 ITGA7 TUBA4A TNNI3 SHC1 PLD3 JAK1 CEP85L EDNRB PTMS HK2 ARMC5 ARHGDIG TAL2 IGFBP3 DUSP2 KLF13 WTIP THBS1 SF3A3 SFRP2 RUFY4 CTDSPL DPYSL2 TMEM63C BATF2

Column: mmc6.xlsx-DEGs_EC_niche_DM-Table_S5_Analysis_of_DEGs_and_GO_terms_among_subtypes_and_serotypes_for_each_niche
Genes (99): FKBP5 TRIM21 SEC31B PDK4 OAS3 SMAD9 SOD2 HOMER1 MYL3 RRP12 LY6E THBS1 MT-ND3 ANKRD12 GJC1 USP18 TNFSF10 SPOCK1 CYP26B1 IFI35 THRSP SEMA3G APOL6 MFF GBP4 UBE2M KLHDC2 OAS1 EIF4EBP1 PARP10 AMFR ISG15 MIOS CA3 BTN3A2 P4HA1 CSDE1 BDH1 CIMAP1B ERRFI1 IFIT1 CRLF1 ANKRD1 TRIM22 HBB OAS2 PDE11A SLC38A1 MYH1 GALNT15 GGT5 HBA2 IFIT2 MX2 DHX58 IGFBP3 IFI6 IRF2BP1 IGFN1 NREP LPL RIGI GLRX MAMSTR SLPI TRIM7 TRIM14 HERC6 UBA7 PRUNE2 MARCKS CCL14 SERPINE1 CPM EDN1 MT-ND6 TYMP IDO1 IFITM1 BST2 NR1D1 TNFRSF10A LGALS3BP PI16 CMPK2 LUM DPT C1orf115 VEZF1 TINAGL1 RSAD2 ZNF598 RB1CC1 DHCR24 GBP1 MX1 XAF1 ZBP1 NEXN

Column: mmc6.xlsx-GO_UP_EC_niche_OM-Unnamed_7
Genes (13): MYOM1 SMAD9 CRYM NDNF SYNPO FABP4 MYH7 XIRP2 STRIT1 KLHL41 NEB IDI2 CASTOR2

Column: mmc6.xlsx-GO_UP_Stressed_MN_niche_DM-Unnamed_7
Genes (18): THRSP GCNT2 MEST SPOCK2 ATP5PO GSDMC NYAP2 LRRC7 MYLK3 IRX3 GDA UTY KRT80 F8A1 EXTL1 PDE11A KDM5D DDX3Y

Column: mmc8.xlsx-DEGs_Stressed_MN_niche_M1-Table_S7_DEG_and_GO_analysis_of_immune_cell_spots_in_different_niches_of_MDA5_muscles
Genes (12): MS4A6A C1QC SPI1 VSIG4 MS4A4A FCGR3A CYBA PLTP C1QB LAPTM5 CD163 C1QA

Column: mmc8.xlsx-DEGs_rMN_niche_M1-Table_S7_DEG_and_GO_analysis_of_immune_cell_spots_in_different_niches_of_MDA5_muscles
Genes (70): BIN2 CD4 MS4A7 MYLK4 LILRB5 FCGRT AIF1 CHGB CCR1 LAIR1 CD53 PCDH12 SLCO2B1 CDK18 MS4A4A SIGLEC1 WAS NCF4 NCKAP1L ITGAX CD86 S100A9 RGL1 CLEC7A SLC37A2 LYN PLEK CD37 FANCE CX3CL1 HCLS1 FPR3 MLKL MRC1 PARVG CD14 MPEG1 NRROS RBM47 CSF3R TMIGD3 C1QC LILRB2 MYO1F NCF2 ITGB2 ARHGAP45 CSF1R RNASE1 RNASET2 LCP2 SLA C1QB VSIG4 RNASE6 PTPN6 C1QA MS4A6A CYBB CORO1A FOLR2 CD163 LRRC8C STAB1 ADAP2 HK3 FYB1 ACP5 TRIM14 MYH8

Column: mmc8.xlsx-DEGs_EC_niche_M2-Table_S7_DEG_and_GO_analysis_of_immune_cell_spots_in_different_niches_of_MDA5_muscles
Genes (35): SLA NCF4 FHL5 MSR1 PERP SIGLEC1 SLCO2B1 F13A1 TAGLN PIK3R5 C1QC C1orf162 MS4A6A CD163 MPEG1 WTIP FGD2 CLU DKK3 DUSP2 MS4A7 FCGR3A LMOD1 VSIG4 THBS1 CD14 TYROBP C1QA C1QB ID4 FOLR2 SOD3 MYH11 MS4A4A CNN1

Column: mmc8.xlsx-DEGs_Type1_MN_niche_M2-Table_S7_DEG_and_GO_analysis_of_immune_cell_spots_in_different_niches_of_MDA5_muscles
Genes (39): LAPTM5 RGL1 COL3A1 RNASE1 LILRB5 C1QA COL4A2 CORO7 TGFB2 CSF1R SMOC2 APOE STAB1 LAMA4 VSIG4 PLTP MAN1A1 COL6A3 C1QB MPEG1 SIGLEC1 S100A4 EMP1 MS4A6A CD44 C1QC CD163 TNFRSF21 LHFPL2 F13A1 DAB2 SPI1 COL1A2 VOPP1 CYBA CD14 FOLR2 UTRN COL4A1

Column: mmc8.xlsx-DEGs_rMN_niche_M2-Table_S7_DEG_and_GO_analysis_of_immune_cell_spots_in_different_niches_of_MDA5_muscles
Genes (63): MAP1A HCLS1 LYL1 ADAP2 MS4A4A CD209 VWF MT1E F13A1 FANCE FOLR2 H1-3 TMIGD3 MS4A6A ITGB2 RNASE1 COL28A1 CD4 NCAM1 FABP4 STAB1 NPR3 CD14 RNASE6 LILRB5 MYH8 TMEM178B MYH3 MS4A7 SLC7A5 CD53 CD86 CD93 MRC1 CSF3R THBS1 MPEG1 CSF2RA CD163 GPIHBP1 SLC2A1 IGFBP6 NCF4 COLQ TNNT2 MYL4 PAGE4 LAIR1 STC2 RNF152 C1QB BMP6 CHST3 CKB C1QA EGLN3 CSF1R PARVG RESF1 C1QC VSIG4 CHGB TLR2

Column: mmc8.xlsx-DEGs_Type1_MN_niche_Plasma-Table_S7_DEG_and_GO_analysis_of_immune_cell_spots_in_different_niches_of_MDA5_muscles
Genes (258): COLQ AHSA1 COL16A1 POFUT2 HNRNPA0 PPM1J VPS72 RASL10B COL7A1 TIE1 BCS1L CALM2 VCPIP1 HNRNPH3 BLTP2 MT2A HSPB7 SEPTIN2 CD68 HRC HUWE1 HM13 ACTA2 USP18 ITPK1 LARGE1 ACTN3 SLC47A1 CMPK2 EIF3L ECHDC3 ERRFI1 MX1 CIMIP2B SMARCD2 ACAD8 SASH1 PGAM2 H1-0 IDH2 NUDT8 HMCES IAH1 DNAJC12 ANXA1 STAT3 PARP9 INSR ACSF2 LMTK2 CAPZA2 VPS13C G0S2 IPO5 SPG7 PXDN SART1 ATXN2 CILP ISG20 ACVRL1 TIMMDC1 KAT8 CNTFR PTBP3 EGFL7 STC2 FKBP5 EPB41L4B GDNF SH3RF2 ALKBH7 GTF2IRD1 MANF SEL1L CA2 POLE ARL10 KANK1 IFIT3 NT5C3A PLOD1 KDM3B SLC25A1 ELN RSRC2 LRCH3 CA3 IFITM1 PARP14 STK11 ATP5MC1 GNL2 SLC4A7 ISG15 NEK10 ATP6V0B TAP1 PLCG1 MT-ND3 BMAL1 PCDH1 AP2S1 LPL SCN3B SLC19A2 AHDC1 SLC2A5 EGFR OASL PHF12 ACSL1 RIGI VCL FAM114A1 COL1A2 IL17RC SMAD9 MLLT10 KLHL38 U2SURP MYL1 PDK4 SDF2L1 CAMTA1 BHLHE40 MDC1 RSAD2 ANXA4 KCTD12 WBP1L CSDE1 TRAPPC13 MYH2 OPLAH HMGCL FMNL2 SRRM2 KLHDC2 SLC7A8 GSN ABRA RBPMS PIK3R1 INPP1 PRPF38B RHOBTB3 TMEM14C NBL1 TIMP2 KLF6 PTMS CCNG2 NID1 KLHDC3 MAN1A1 DDIT3 PLCD4 HSF2 XBP1 PLD3 GBE1 SRA1 TACC1 CCDC107 FAM53C LTBP4 GNAQ HSPA5 RELT MUC20 KDM7A SF3A1 HERC3 SLC3A2 FH AXIN1 PMVK GPT GOLPH3L HSPB8 MYH7 RCOR3 HAX1 DNAJC3 ITPRIPL2 PLEKHM2 OXCT1 EEF2K ARHGAP10 SLC1A4 MRLN KLF10 IGFBP3 NADK2 KDM2A HSPG2 ARL6IP4 KCNB1 MIB1 H1-10 HIF3A MFGE8 ACAA2 MYBPC2 MAT2B TUT4 ACTN1 DNAJB9 CHST3 SSPN PRELP COL4A1 ATP5MC2 GNL3 IFIT2 SACS AASS PTPRS VPS35L ST3GAL1 INF2 AGTRAP ACADM KPNA3 ASPH LDAF1 ASS1 AK1 KLF15 IFIT1 NUDT16 PRKAG3 NNMT KLF9 THBS4 TRIB3 ACACB CYP4B1 AARS1 JAK2 FCGRT ARHGEF17 COL3A1 TMEM70 RASD1 PARP12 PCGF2 HYAL2 SOS2 AQP7 NUPR1 PYGM JUP ZDHHC14 STIM1 FABP4 NAPRT

Column: mmc8.xlsx-DEGs_Type2_MN_niche_Plasma-Table_S7_DEG_and_GO_analysis_of_immune_cell_spots_in_different_niches_of_MDA5_muscles
Genes (294): ATOH8 BTBD6 PEPD FKBP5 SPTSSA PARP12 SEC22B INPP1 NNMT FBP2 ARL6IP4 GINM1 PYGO1 SEPTIN2 KAT8 ODC1 RGCC RSAD2 SRRM2 RETREG1 ATXN2 IK SPPL2B ENTREP1 ANXA4 HYCC1 INSR PARP9 ACAA2 KAT7 KDM2A DGKD SLC3A2 ANKRD2 HSPA5 MLF1 NCOA3 ADAMTSL4 DDN PPM1K MAP2K6 TMED9 SMTNL1 IFI6 PARP14 ECHDC3 XPO4 GADD45A KBTBD2 DNAJB9 PLEKHA4 SHISA5 OGFR PDE7A MFGE8 VCL EPSTI1 FH STAT3 MT-ND3 ZBTB25 KSR1 PIM3 ABRA SPARCL1 CALM2 ILK GTF2IRD1 FZD4 SP100 KLHL38 ACACB ACADM ZNF317 IGFBP7 STK11 IFIT2 FBXO40 PSMB8 SNAI3 MYL1 KIAA0930 ITGA7 ASPH HRC MAP3K2 STIM1 PEBP4 KLHDC3 SLC7A6 EEF2 ZBP1 H1-0 TRIB3 NAPRT IGFBP3 ACTA2 CA2 TNIK SCARB2 PAIP2B KCNB1 ANGPTL2 MT-CYB HYAL2 UQCRQ EEF2K DHRS7C SREBF1 RNF115 ATP5MC1 EPB41L4B IDH2 IARS1 CYP4B1 DDIT3 COL6A2 MT-CO3 SLC19A2 ORMDL1 AGTRAP OTUB1 INTS1 HSPB7 CFD MT-ATP6 GPATCH2L PDK4 ALKBH7 COL1A2 GPD2 GNL3 ITPRID2 MGST3 CSDE1 KAT6B TMSB4X COL6A3 FHL5 TXNDC11 FYTTD1 MYH7 HNRNPA3 PSMA3 PIK3R1 AIF1L KLF9 SIRAL2 ISG20 MT-ND4L HIF3A MT-ND4 ZNFX1 LAMB1 RASD1 ATP1A1 ACTN3 SLN TUT4 PAFAH1B2 TUT7 RIGI ACSL1 GSN SNX3 ST3GAL1 FAM20C HSF1 PSMC1 PFKP MAF PARP10 NUPR1 TAGLN DPH3 SOS2 PMF1 APOL2 FOXO1 KLF15 DRC8 DCN KANSL1 NT5C3A NRAP IFITM3 HNRNPH3 AK1 SPAG7 FBLN2 SLC2A4RG HSPB8 TSLIG3A PRELP MAN1A1 IBTK VPS72 G0S2 HMOX1 HM13 JUP BHLHE40 DDX60L BLOC1S2 AHSA1 MGP RNF187 PPTC7 GGT7 MAP3K6 HNRNPC PGAM2 UCP2 RTP4 CMPK2 FBXO32 MYADM ATP5PD COL6A1 PTPN14 PYGM KPNA3 CHRND APOL6 DNAJB1 TMEM70 GLRX2 THBS4 ATP9B TAP1 PLPP7 CEBPG RABGGTB IARS2 MT2A MYC JAK1 ACTA1 JPH1 MRLN LPL SLC36A2 XBP1 MYL12A FAM168B CD68 ISG15 PPP1R15A SSPN RORC GBE1 ME1 AMOTL2 VLDLR AQP1 RRAD ASB5 CALML6 HOMER3 TNXB RNF13 SMAD9 TMED10 MYL9 DTX3L SPEN MYH2 HIPK1 DEAF1 HECTD1 ZNF189 OASL IFIT1 EIF4H LTBP4 HES4 SEL1L KIF13A SAR1A LMCD1 PSME1 USP18 PEX2 MYBPC2 IL17RC PBX1 SLC25A28 CIMIP2B EIF2AK2 ATE1 MX1 TLE1 OPLAH HOXC10

Column: mmc8.xlsx-DEGs_rMN_niche_Plasma-Table_S7_DEG_and_GO_analysis_of_immune_cell_spots_in_different_niches_of_MDA5_muscles
Genes (171): CCDC80 EPG5 ANKRD37 ACTN1 CNN1 COMP PNMA1 PLXND1 PDE4B CTHRC1 ANO6 METRNL GIPC1 POSTN APOE LDHB SCN3B SERINC2 LPGAT1 PCOLCE FLNA LGALS1 CRIP2 UTRN PLAU COTL1 PGLS PDLIM4 AEBP1 DPT IFIT2 SPARC SYTL2 CASQ2 PLEKHJ1 FBXO38 SLN DROSHA CPEB2 CKB CRIP1 VGLL3 ESRRG EXD2 FSTL1 GAS7 THOP1 TIMP1 VPS52 VIM COL3A1 EVL CD81 SERPINE1 MYOD1 EMP3 S100A4 PLEKHA1 LIPA COL6A1 EHD4 NES CD99 TNFAIP2 ATG4A VCAN VPS35L COLGALT1 ACLY CD44 TUBA1A C8orf58 MYADM LBH UBTD2 DNAJC5 CALD1 CCNY TCF3 COL4A2 CORO1C SGCD TNNT2 LOXL2 DNAJB9 MTSS2 DSTN MYH7B BMP2K HRAS PXDN ADGRE5 RASAL2 MAGED1 CDC42EP2 ACTC1 MYBPH FN1 OLFML2B TECRL MKNK2 MXRA8 NPTX2 MYH3 ARHGAP26 PRG4 TNXB TSPAN33 PGM5 TSPO PKD2 ADCY3 GPSM2 ABI3BP NID1 EFHD2 MYL1 GSR SLC35F5 C18orf32 AGT CYBRD1 CTDSPL SH3BGRL3 CCND1 THAP7 NCAM1 THBS1 TAX1BP3 COL1A1 RABGEF1 CLIC4 ATP6V1F TRAF7 S100A10 COL5A1 XBP1 MYO9B RHOC LAMA5 DOCK1 NUDT14 PCGF3 AXL RCN3 DPYSL3 HES6 COL5A2 EGLN3 NBL1 CANT1 PTGDS TAGLN SMTN HMCN2 IER5L TMEM47 COL1A2 RDH5 GSTZ1 SPON2 CENPT THY1 CNN3 TPPP3 SOCS3 MAP3K7CL COL6A2 CILP TNFSF10 CAPN1

Column: mmc8.xlsx-GO_UP_Stressed_MN_niche_M1-Unnamed_7
Genes (7): SPI1 C1QC PLTP C1QA CYBA LAPTM5 VSIG4

Column: mmc8.xlsx-GO_UP_EC_niche_M2-Unnamed_7
Genes (14): FOLR2 MPEG1 NCF4 SLCO2B1 DUSP2 TYROBP FGD2 C1QC F13A1 C1QA MSR1 SIGLEC1 PIK3R5 VSIG4

Column: mmc8.xlsx-DEGs_Type1_MN_niche_T_reg-Table_S7_DEG_and_GO_analysis_of_immune_cell_spots_in_different_niches_of_MDA5_muscles
Genes (65): NLRC5 PSME4 AGTRAP PSMB8 TIMP2 AHCY EIF4H MT-ND3 DDN PDE4B TLE1 PACRG ITGA7 FKBP5 RSRP1 TMED7 JAK1 KAT8 RELT KPNA3 PIK3R1 HSPB8 KLF9 OAS1 IDH3G MYH7 SLC4A7 CA2 USP2 GBP2 NUCLEOLIN ACACB TIMMDC1 DTNBP1 IDH2 TRAPPC13 HNRNPC PSMB9 CFB PYGM ATOH8 ASPH PPDPFL SSPN SLTM LRRC38 MTHFS SPAG7 SRPRA HSPB7 CMPK2 ATP5MC1 SOD1 KLHDC3 TUT4 IMMP2L STC2 UBA1 TIMP3 MX1 ACSL1 SLC19A2 KLF10 TAP1 SREBF1

Column: mmc8.xlsx-DEGs_Type2_MN_niche_LAMP3_DC-Table_S7_DEG_and_GO_analysis_of_immune_cell_spots_in_different_niches_of_MDA5_muscles
Genes (184): IFITM3 MT-ND3 PREB STN1 HYAL4 GTF2IRD1 SLC3A2 CSDE1 ITPRID2 NCOA3 PPM1K DUSP26 ISG15 TERF2 FXR2 PARP9 SPPL2B DENND2C GBA2 KANK1 IDH2 TGM2 FYCO1 CC2D1A ABCG1 RETREG1 FH PYGM AK1 SHISA4 GSN DDN ATP5MC2 BHLHE40 TIMM44 NATD1 GPT2 DNAJB9 GNL3 ITGA7 GBE1 KLF10 UQCRQ OASL KAT8 SHISA5 SHMT2 ACACB PPP1R15A CHRND MYH7 ZCCHC2 HRC KLHDC3 TINAGL1 TUT4 PDE7A SRPRA ATP5MC1 DYRK2 KLHDC2 GSE1 ST3GAL1 IFIT1 FEZ2 PCBP1 PNRC2 DTX3L STAT3 TP53 HSPB7 KLHL38 ATP6V0B SPAG7 SOS2 SLC7A6 EPSTI1 HYCC1 ATP5PD CA2 PSMG1 USP2 USP18 ARL6IP4 STIM1 GBP2 DDIT4L HNRNPH3 CCDC50 PARP14 VCL PPM1B PIK3R1 RIGI SUN2 IBTK TMEM237 SSPN TPPP3 PLEKHA4 SIMC1 STAU2 DDX60L KLF9 LIMK1 PRRC2A ACADM MAP2K5 HMOX1 APOE MX1 VPS72 ANGPTL2 PGP PIP4P1 PIM3 PPP6R2 UBA7 ACTA1 KPNA6 PSMB8 LMCD1 JUP UBA1 FBP2 MID1IP1 MT-ATP6 NEXN ELL2 ISG20 CYP2J2 FKBP5 PPP1R3B SLC36A2 TMEM65 TP63 SRRM2 GADD45A EIF4H ORMDL1 FBXO30 OTUD1 ACSL1 RASD1 HSPB8 ABRA NFIL3 RNF122 HOXC10 DHRS7B CYP4B1 TNIK ATOH8 SLC2A5 BHLHE41 MAP7D1 DDIT3 AGTRAP TGFB2 PROB1 NT5C3A ASB5 DGKZ HECTD1 TAP1 RNF187 PDK4 C2orf68 RRAD ZBP1 CMPK2 GET3 MYL12A TAP2 IFIT3 P4HTM IL17D APOL2 KLF6 SMTNL1 JAK1 G0S2 ASPH SLC25A28

Column: mmc8.xlsx-GO_UP_Type1_MN_niche_T_reg-Unnamed_7
Genes (10): OAS1 PSMB8 LRRC38 PDE4B NLRC5 TRAPPC13 DTNBP1 MX1 PACRG GBP2
